Paper: PMC10023504
Source: Rummagene, which extracts columns of genes from supplementary tables. Genes are given as human symbols even where the study used another organism, and not in the table's order.

Column: v1.xml-Table_1-Gene
Genes (11): FOXN1, GATA2, IRF1, IRF8, NFKB1, PAX1, REL, RORC, STAT1, STAT3, TBX21

Column: v1.xml-Table_1-Protein
Genes (9): FOXN1, GATA2, IRF1, IRF8, NFKB1, PAX1, STAT1, STAT3, TBX21

Column: v1.xml-Table_2-Gene
Genes (10): FOXN1, GATA2, IRF1, IRF8, PAX1, REL, RORC, STAT1, STAT3, TBX21
